Gene lists read by software from the paper's tables and supplementary files (Rummagene). Names were converted to human gene symbols, whatever the organism studied; row order is not kept.

Genes (168): ELF1 E2F4 BHLHE41 NFATC1 ZNF148 BACH2 PRDM1 HINFP NR4A2 ZKSCAN1 RBPJ SREBF2 PROX1 ARNT STAT5A ESR1 ETV3 PBX2 BHLHE40 STAT1 ZNF384 IRF2 IKZF1 USF2 RUNX3 UBP1 MLX ZBTB7B JUN ESRRA KLF13 NR3C1 RELB JUNB DDIT3 KLF15 ATF6 ZBTB7A LHX8 USF1 NFIC RXRB SMAD4 STAT2 ETV6 TFE3 MYC ATF4 TCF12 POU2F1 ZNF143 SREBF1 CREB1 IRF5 RELA CBFB MAFK STAT4 SMAD2 EGR1 BACH1 FOXJ3 CUX1 POU2F2 JUND PPARA MEF2D E2F2 RARG PBX1 TFEB HIVEP1 NR2C2 NFATC2 ETS1 TCF4 RFX5 MGA KLF4 ZNF333 MECP2 PKNOX1 STAT3 RARA TFAP2C NFKB1 NR2C1 FOXO3 MEF2C MZF1 FLI1 MXI1 KLF16 FUBP1 ELK3 ARID5B RFX1 HBP1 MEF2A IRF3 MAX ZFX BPTF MBD2 KLF6 CXXC1 HSF1 MAFF NFATC3 MAFG MAF PRDM4 SMAD3 TGIF2 TP53 FOXP1 ATF1 NFE2L2 FOS NFIA RREB1 NFIL3 VEZF1 NR4A1 ATF2 KLF3 MAZ TCF3 EGR2 NR1H2 ETV5 KLF9 ATF3 BHLHA15 IRF9 ARID3A IRF4 ZNF652 STAT6 SRF FOSB NFYC XBP1 ZNF740 YY1 ZNF76 HMBOX1 NFKB2 IRF7 SP1 ELK4 TCF7 FOXP2 CREB3 ZBTB4 CREM POU6F1 ZEB1 BMAL1 NFE2L1 CENPB IRF1 TAF1 SP3 ZNF410 RUNX1 ELF2 CREB3L2
Column: 41467_2021_25704_MOESM9_ESM.xlsx-7e_Network_analysis-TF_name_2
Caption: ND PC. In total, 138 of 254 expressed TF (Fig. 3a and Supplementary Data **7a–c**)  Supplementary Data 7

Genes (168): SP1 ARID5B NR1H2 PBX2 RREB1 TCF7 NFYC ZNF384 CREB5 E2F5 NFE2L1 SMAD4 FLI1 NFE2L2 RFX5 PRDM1 SMAD1 HBP1 IRF7 NR3C1 CEBPB RXRB ATF3 FOSL2 TP53 POU2F2 MAF HLTF CLOCK ETV3 MEF2C RFX1 IRF1 CREB3L2 SP4 ELK3 ARID3A CREB3 IRF4 KLF6 KLF3 FOSB BHLHE41 FUBP1 CTCF CUX1 MGA ATF4 ZBTB18 FOXJ3 TCF3 CXXC1 ZFX ATF1 POU2F1 CREB1 MAFK NFKB1 BCL11A PKNOX1 UBP1 MAX ETV5 ZNF143 KLF16 BHLHA15 ZBTB7B ZNF652 MEF2D REST MLX MXI1 NFIL3 JUND STAT4 USF1 KLF15 MIXL1 FOXA1 HINFP SOX4 FOXO3 NR2C1 IRF9 XBP1 IRF3 IRF2 FOXM1 ZKSCAN1 HIVEP1 ARNT2 FOXP1 KLF13 ETS1 JUNB KLF9 NFYA SMAD2 STAT2 FOS ELK4 ZNF148 AHR MEF2A MYBL2 TCF12 RELA STAT3 NFKB2 RUNX3 SP3 TAF1 PPARA ELF1 ARNT TFDP1 CBFB TCF4 HMBOX1 SREBF1 NFIC CEBPZ EGR1 ESRRG E2F4 BACH1 NR4A2 JUN RELB MECP2 NR2C2 E4F1 ZNF333 E2F2 RUNX2 DUX4 CREM NR4A1 HSF1 MZF1 TGIF2 ATF6 RBPJ MAZ ELF2 BPTF RUNX1 NFATC3 USF2 MBD2 HIF1A STAT1 ZEB1 ETV6 YY1 STAT6 ZNF350 KLF4 HMGA1 ZBTB4 E2F1 DDIT3 ATF2 IKZF1 IRF5 PBX1 SREBF2 ZBTB7A
Column: 41467_2021_25704_MOESM9_ESM.xlsx-7e_Network_analysis-TF_name_3
Caption: ND PC. In total, 138 of 254 expressed TF (Fig. 3a and Supplementary Data **7a–c**)  Supplementary Data 7

Genes (183): HMBOX1 FOXO3 XBP1 STAT2 BHLHE41 KLF15 YY1 KLF4 POU2F2 BHLHE40 LHX8 HIVEP1 KLF13 ELF1 ELK4 MAZ ZNF740 ZBTB7B KLF3 MAX ELF2 JUND TFE3 KLF5 FOXK1 ETV3 DDIT3 BMAL1 ESRRA NR4A2 SREBF1 PPARA NFIL3 ZEB1 SP1 ZNF333 ZNF384 OVOL1 ETS1 BACH1 NFIC MAFF TAF1 ATF3 ZNF219 RXRB KLF9 KLF6 CEBPG PAX5 SMAD4 PRDM1 TCF12 NR2C2 ZBTB4 ZNF76 IRF2 RELA POU2F1 MYC SREBF2 FOXP1 ARID5B E2F7 ZNF410 IRF7 HIF1A ZBTB18 IRF4 ETV5 UBP1 ATF2 IRF5 CBFB NFATC1 MECP2 TCF7 FOXO1 ESRRG ELK3 NR1D1 ZFX MEF2D STAT6 PKNOX1 E4F1 ZNF350 EGR1 CREM IRF1 IRF9 BPTF PRDM4 MAFK HSF4 FOXJ3 JUNB MXI1 BCL11A RFX1 RFX3 CUX1 TCF3 ARNT ZKSCAN1 TP53 BACH2 NFATC3 RELB STAT3 ZBTB7A RUNX3 BHLHA15 HSF1 HMGA1 CREB1 NFE2L2 MBD2 CREB3L2 E2F4 STAT5A USF1 FLI1 FOS RARA STAT1 NRF1 KLF16 SPI1 NFAT5 TGIF2 FOXP2 MGA ZNF143 TCF4 ATF6 TGIF1 MEF2B ESR1 HBP1 NFE2L1 IKZF1 MEF2C ETV1 TFEB NFKB2 USF2 CREB3 CXXC1 RBPJ ZNF652 RFX5 CEBPB MEF2A NR3C1 NFYC FOSB ATF4 ESR2 REST MAFG RREB1 ARID3A PBX2 SP3 NR1H2 ZNF148 SMAD3 MZF1 NFKB1 ETV6 RUNX1 STAT4 SMAD2 ELK1 NR4A1 JUN HINFP IRF3 CTCFL HIVEP2 SP4 FUBP1
Column: 41467_2021_25704_MOESM9_ESM.xlsx-7e_Network_analysis-TF_name_4
Caption: ND PC. In total, 138 of 254 expressed TF (Fig. 3a and Supplementary Data **7a–c**)  Supplementary Data 7

Genes (21): ZNF394 IRF5 RFX1 LYL1 STAT6 LEF1 ETS1 ETV6 PRDM1 IRF4 FLI1 IRF3 IRF7 BCL11A TFCP2 CXXC1 IRF2 TGIF1 IRF1 NFIC IRF9
Column: 41467_2021_25704_MOESM9_ESM.xlsx-7f_CCND2_Hi_vs_Low_FTs-TF_motif
Caption: ND PC. In total, 138 of 254 expressed TF (Fig. 3a and Supplementary Data **7a–c**)  Supplementary Data 7

Genes (92): BHLHE41 MAF FOXK1 ZKSCAN1 TAF1 RARA ELK3 NFATC3 NR4A2 KLF4 TEAD1 GFI1 STAT6 ARID5B MEF2C MYBL2 E2F4 RFX1 LYL1 HIVEP1 MXI1 EGR1 IRF2 MEF2B ATF3 ARNT2 NFATC2 MLX ATF1 NFKB2 NFYB CREB3 ARNT JUN MEF2D NR2F2 VDR SREBF1 BACH1 CTCFL FOXO3 FOXA1 ZNF333 KLF15 USF2 HINFP PRDM1 FOXP2 RREB1 NFATC1 ESRRA E2F2 KLF16 USF1 CREM MEIS2 ELF2 TCF4 ATF4 RORA RELB SP4 JDP2 ETS1 NR4A1 FOSB NFYA NR1D1 SP1 IRF9 SREBF2 IRF7 KLF13 BCL6 CUX1 KLF6 ATF6 TCF3 XBP1 MAFK E2F3 NFE2L1 IRF4 STAT5B HMGA1 NFE2L2 IKZF1 RFX5 FLI1 CENPB MBD2 BCL11A
Column: 41467_2021_25704_MOESM9_ESM.xlsx-7g_MEF2C_targets-Target
Caption: ND PC. In total, 138 of 254 expressed TF (Fig. 3a and Supplementary Data **7a–c**)  Supplementary Data 7

Paper: PMC8440555 (part 3 of 3)
